Paper: PMC11191148
Source: Rummagene, which extracts columns of genes from supplementary tables. Genes are given as human symbols even where the study used another organism, and not in the table's order.

Column: 12933_2024_2322_MOESM12_ESM.xlsx-Sheet1-Supplementary_Table_5_-_Genes_with_R_-0_60_or_0_60_with_GPR146_levels_in_both_EAT_and_TAT
Genes (200): ABHD1, ABLIM3, ACAA1, ACOX2, ADAMTS7, ADCY6, ADGRL1, AEN, AIG1, AMD1, ARAP2, ARF6, ARHGEF17, ARHGEF4, ARHGEF40, ATG9A, ATOH8, ATP5PO, ATP6V1B1, ATPAF1, AVPR2, BAALC, BNIP3, BOK, BTBD6, BTD, BTNL9, BZW2, C11orf52, C14orf180, C1orf115, C3orf52, CABP1, CAVIN3, CCDC92, CCL18, CCM2L, CD274, CEBPA, CHD1, CHIC2, CLDN5, CLEC14A, COA8, COPS7A, COQ6, COX4I1, CPNE2, CPTP, CRY1, CTF1, CTNNBIP1, CYB5D2, CZIB, DCAF13, DCBLD1, DHRS12, DOCK6, DOK1, DOLK, ECH1, ECI2, EEPD1, EFNB1, EHD2, EIF3K, ELMOD3, EPHX1, ETFB, EXOC3L1, F8, F8A1, FAM219B, FBXO27, FDFT1, FLAD1, FOXS1, GABPB1, GABRE, GJC1, GLYAT, GNA15, GNG11, GPER1, GPI, GPIHBP1, GPX4, GRHPR, GSTK1, GYG2, H3-3B, HIBADH, HIGD1B, HINT2, HMGCL, HOMER1, HOOK2, HSPA12B, HSPG2, IQSEC2, ISOC2, ITGA7, KIF26A, KLHDC2, KLHDC8B, KLHL30, KPNA2, LMNB1, MAPK10, MCEE, MCF2L, MGST1, MMP24OS, MMP28, MPZL2, MRPL10, MRPL37, MRPL40, MRPL43, MRPL46, MRPL53, MRPS11, MRPS7, MSRA, NDRG2, NDUFA8, NDUFAF1, NDUFB10, NIFK, NOL3, NOP58, NOS2, NOTCH4, NOVA2, NR1H3, NR2F6, NRBP2, NTPCR, NUDT6, OCEL1, PDGFB, PEBP1, PEX10, PHKG1, PHLDA1, PHLDB1, PIR, PLEKHG6, PPCS, PRAG1, PREB, PTH1R, PTPMT1, PZP, RAN, RCC1L, ROBO4, RUBCNL, RUNX1, SAMM50, SAMSN1, SCCPDH, SEH1L, SFPQ, SH3TC2, SHANK3, SLC27A1, SLC29A4, SLC43A1, SLC5A6, SLC7A1, SOD1, SORBS3, SOX13, STK17A, SUCLG1, SYN2, TBC1D24, TBX2, TCF15, TCTA, TECR, THAP3, THEM6, THSD1, TIFA, TMEM140, TMEM217, TMEM223, TNS2, TP53I13, TPD52L1, TRARG1, TTC38, UBASH3B, UBL4A, USHBP1, USP38, UTP3, VIPR1
